Gene lists read by software from the paper's tables and supplementary files (Rummagene). Names were converted to human gene symbols, whatever the organism studied; row order is not kept.

Genes (19): ACKR4, ADAM23, AMPD3, CCDC136, CTSC, DEPTOR, EEPD1, FZD4, KY, MAML3, MMP10, PDGFRA, PLEKHG1, PTX3, STC1, TGFBR3, TGM1, TMEM144, ZNF474
Column: MCO2-6-e70485-s001.pdf-112-Target_genes

Paper: PMC12620556
